Gene lists read by software from the paper's tables and supplementary files (Rummagene). Names were converted to human gene symbols, whatever the organism studied; row order is not kept.

Genes (1591): A2M, AASS, ABCA12, ABCA13, ABCA7, ABCA8, ABCC12, ABCC4, ABCC9, ABCD2, ABCG2, ABCG4, ABHD17C, ABHD2, ABI3BP, ABTB3, ACAD10, ACADSB, ACAP1, ACAP2, ACBD3, ACCSL, ACOT7, ACSL1, ACSS2, ACTR5, ACVR2A, ACVR2B, ADAM11, ADAM33, ADAMTS17, ADAMTS20, ADAMTS5, ADAMTSL1, ADARB2, ADCY10, ADCY7, ADCYAP1R1, ADD3, ADGB, ADGRB1, ADGRB3, ADGRD1, ADGRE3, ADGRL3, ADNP, ADNP2, AFF4, AGO1, AGO4, AGPAT2, AGRN, AGT, AGTPBP1, AHCTF1, AHDC1, AHNAK, AHNAK2, AICDA, AK9, AKAP12, AKAP13, AKAP6, AKAP9, AKR1D1, ALDH7A1, ALDOA, ALG9, ALKBH5, ALPK1, AMER1, AMER3, AMN, ANAPC2, ANAPC7, ANGPT1, ANGPTL4, ANK3, ANKH, ANKLE2, ANKRD13D, ANKRD17, ANKRD23, ANKRD26, ANKRD27, ANKRD46, ANKRD50, ANO10, ANO2, ANO5, ANO9, ANTXR1, ANTXR2, ANTXRL, ANXA7, AP1S1, AP3D1, AP5M1, APBB1IP, APBB3, APOA4, APTX, AR, AREL1, ARHGAP10, ARHGAP12, ARHGAP17, ARHGAP18, ARHGAP20, ARHGAP26, ARHGAP31, ARHGAP33, ARHGAP36, ARHGEF10L, ARHGEF12, ARHGEF17, ARL13B, ARMH3, ARPP21, ARRDC1, ART1, ASAP2, ASB2, ASCC3, ASH2L, ASIC4, ASMTL, ASPG, ASPH, ASPM, ASTN2, ASXL2, ATG4C, ATG9B, ATM, ATN1, ATOSA, ATP10D, ATP13A3, ATP2A1, ATP2B4, ATP2C1, ATP5PF, ATP6V0A1, ATP6V0A4, ATP8B2, ATP8B4, ATXN1, ATXN3, ATXN7L2, AUTS2, AXIN2, AXL, B3GALNT2, B3GLCT, B4GALNT1, B4GALNT4, BACE2, BAG4, BAK1, BANK1, BARHL1, BARHL2, BCL11A, BCL6B, BCORL1, BDP1, BECN1, BEGAIN, BEST4, BLM, BLTP1, BLTP2, BMP6, BMX, BNIP5, BOD1L1, BPNT2, BRD2, BRD4, BRD8, BRINP1, BRINP2, BRWD1, BSN, BSND, BTBD7, BTNL8, C10orf67, C16orf96, C20orf203, C2CD3, C2orf42, C2orf80, C2orf81, CABIN1, CABP4, CACNA1A, CACNA1C, CACNA1G, CACNA1H, CACNA2D1, CACNA2D2, CADM4, CAMKK2, CAMSAP1, CAPN1, CARD10, CARD11, CARMIL2, CASKIN1, CASKIN2, CASP3, CASS4, CATSPERT, CAVIN4, CBARP, CBLC, CBR4, CBX4, CCDC120, CCDC158, CCDC178, CCDC181, CCDC42, CCDC43, CCDC57, CCDC73, CCDC88B, CCDC9, CCKBR, CCNK, CCNT1, CCNY, CCRL2, CD101, CD34, CD4, CD58, CD93, CDC14A, CDC23, CDC27, CDC42EP4, CDH22, CDH24, CDH26, CDH4, CDHR2, CDK17, CDO1, CDYL2, CEACAM20, CEL, CENPK, CENPU, CEP128, CEP170, CEP290, CEP85L, CERS3, CES5A, CFAP100, CFAP221, CFAP263, CFAP36, CFAP43, CFAP96, CFH, CHCHD3, CHD3, CHD6, CHD7, CHI3L1, CHN1, CHORDC1, CHRM3, CHRM4, CHST2, CHST7, CHUK, CIC, CIDEC, CIMIP6, CITED2, CLASP2, CLCA2, CLCN3, CLCNKB, CLDND2, CLIP1, CLOCK, CLTC, CMIP, CNEP1R1, CNOT1, CNOT12, CNOT6L, CNPY3, CNTN4, CNTN5, COA6, COBLL1, COL11A1, COL15A1, COL24A1, COL25A1, COL27A1, COL3A1, COL4A4, COL4A6, COL6A1, COL6A2, COPS9, COQ2, COQ8B, CORO1B, CPA4, CPAMD8, CPVL, CPXM2, CRACDL, CRACR2A, CREB3L3, CREBBP, CRHR1, CRHR2, CRMP1, CRYAA, CRYM, CSK, CSMD1, CSNK1A1, CSNK2A1, CTAGE1, CTBP1, CTC1, CTDP1, CTIF, CTU1, CUL2, CUX2, CWC22, CWF19L2, CX3CL1, CYB5R2, CYB5R4, CYFIP1, CYP1B1, CYP21A2, CYP24A1, CYP27B1, CYP2C8, CYP2C9, CYP39A1, CYP3A4, CYSLTR1, CYTH3, DACH1, DACT2, DCAF17, DCHS2, DCUN1D4, DDHD1, DDX31, DDX6, DDX60L, DEF6, DEK, DENND1A, DENND4B, DGAT2L6, DGKI, DHRS7C, DHX15, DHX16, DHX37, DHX40, DIAPH1, DISP3, DLC1, DLG2, DLGAP4, DMRT1, DMRTA1, DMRTA2, DMXL2, DNAH1, DNAH11, DNAH2, DNAH7, DNAH8, DNAI1, DNAI4, DNAI7, DNAJC6, DNHD1, DNMT3B, DOCK3, DOCK8, DOK3, DOP1A, DOP1B, DPEP1, DPF3, DPP4, DPPA4, DPYSL3, DRAP1, DRD4, DRG1, DST, DTNA, DTX4, DUSP11, DYM, DYNC2H1, DYNLT2, DYRK1B, E2F4, ECT2L, EDN2, EEF1A1, EFCAB6, EFEMP1, EFNB1, EFNB3, EIF3B, EIF3J, EIF4G3, ELAPOR1, ELF5, ELFN1, ELL, ELMO1, ELOB, ELOC, ELP1, EMC3, EMG1, EMILIN1, ENKUR, ENTR1, EOMES, EP400, EPDR1, EPG5, EPHA10, EPHA2, ERAS, ERFE, ERMN, ERVMER34-1, ESPL1, ESRP1, EVC2, EVI5L, EXD2, EXOC2, EXOSC10, EXOSC9, EYS, EZH2, FADS2, FADS6, FAIM2, FAM120B, FAM120C, FAM149B1, FAM171B, FAM181B, FAM186A, FAM20A, FAM216B, FAM220A, FAM3A, FAM78A, FANCE, FASN, FASTK, FAT4, FBN1, FBN3, FBRSL1, FBXL20, FBXL3, FBXL4, FBXL6, FBXL7, FBXW10, FBXW8, FBXW9, FCER2, FEZF2, FGD1, FGD2, FGF12, FGF14, FGF21, FHDC1, FHOD3, FKRP, FLNA, FLT4, FMNL3, FNDC3A, FOXG1, FOXI1, FOXP2, FRMD4B, FRMPD3, FRMPD4, FRY, FRYL, FSD2, FTCDNL1, FXYD3, FYCO1, FZD10, FZD2, FZD8, GAB2, GAB3, GAB4, GABRB3, GABRG2, GAK, GALNT7, GALNT9, GAPVD1, GAREM1, GARIN1A, GARIN5B, GART, GAS1, GATA1, GATD3, GBX2, GCC1, GDF6, GDF7, GFI1, GID4, GIGYF1, GK, GKAP1, GLCCI1, GLI3, GLIPR1L2, GLMN, GLOD4, GMEB1, GMFB, GMIP, GNAT1, GNE, GNL1, GNPTAB, GOLGA4, GOLGB1, GP1BA, GPATCH8, GPC2, GPR153, GPR158, GPR180, GPR26, GPRIN1, GPSM3, GRAMD2A, GRB14, GRHL3, GRIA1, GRIA2, GRIA4, GRIK2, GRIK3, GRIN2A, GRIN2D, GRIN3A, GRIPAP1, GRK1, GRK5, GRM1, GRM2, GRM6, GRPEL1, GSKIP, GSPT2, GSR, GTF3C1, GTF3C4, GTPBP3, GTPBP6, GUCA1B, GUCY2D, H1-6, H2AC20, H3-3B, HACD1, HACE1, HACL1, HADHB, HAGHL, HAL, HAPLN3, HBEGF, HCN1, HCRT, HDAC2, HDAC6, HDHD2, HEATR5B, HECTD1, HELB, HERC3, HEXD, HGF, HIP1R, HIVEP2, HK3, HLA-B, HLA-C, HMCN2, HNF1A, HNRNPL, HORMAD1, HPS3, HRC, HRG, HROB, HSD11B2, HSF1, HSPA2, HSPA8, HSPB8, HSPBAP1, HSPG2, HTN1, HTR4, HTT, HUWE1, ICA1, ICAM5, ICE2, ICOSLG, IDS, IFI35, IFNA10, IFNA4, IFT122, IFT20, IGDCC4, IGF1R, IGFN1, IGHMBP2, IGSF1, IGSF9, IGSF9B, IL12RB1, IL17RE, IL33, IL6ST, ILF2, IMMT, INO80, INO80E, INPP4B, INPP5J, INPPL1, INTS1, INTS10, INTS4, IP6K1, IPO11, IQSEC2, IREB2, IRF2, IRS1, IRS4, ITGA10, ITGA2, ITGA3, ITGAD, ITGAL, ITGB4, JADE1, JAG2, JAKMIP1, JAKMIP3, JHY, JMJD1C, JUP, KANK2, KANK3, KARS1, KBTBD13, KCNA10, KCNA7, KCND1, KCND2, KCNH1, KCNH4, KCNH6, KCNMA1, KCNN3, KCNS1, KCTD1, KHDC1, KIAA0930, KIAA1586, KIF18A, KIF20A, KIF21A, KIF21B, KIF24, KIF26A, KIF26B, KIF2A, KIF6, KLB, KLF1, KLHDC4, KLHDC7B, KLHL34, KLLN, KMT2A, KMT2B, KMT2C, KMT2D, KRR1, KRT14, KRT36, KRT4, KRTAP24-1, KRTAP4-8, KRTAP5-7, L3MBTL1, LACTB, LAMA1, LAMA5, LAMP3, LAP3, LARP7, LBR, LDHB, LDLR, LDLRAD2, LDLRAP1, LGR4, LGR6, LHFPL4, LHX5, LIG1, LIG3, LIMA1, LIMCH1, LIMK2, LIPN, LMAN1, LMBR1L, LMNB2, LMNTD2, LMO7, LONRF2, LONRF3, LOX, LPA, LPAR2, LPAR3, LPO, LRBA, LRIG3, LRP1, LRP1B, LRP2, LRP5, LRPPRC, LRRC2, LRRC37B, LRRC8B, LRRCC1, LRRK2, LRTM3, LSM14A, LTBP2, LY6H, LYAR, LYSMD3, LYST, LZTS1, MACF1, MADD, MAFB, MAGEB1, MAGEB2, MAGEC3, MAGIX, MAGT1, MALRD1, MAP3K11, MAP3K15, MAP3K21, MAP7D2, MAP7D3, MAPK8IP1, MAPKAPK5, MAPT, MARCHF11, MARCHF6, MARK4, MASTL, MATCAP1, MATR3, MBD2, MBD4, MBD5, MBIP, MBOAT7, MC5R, MCHR2, MCM5, MCM7, MCMDC2, MCPH1, MDGA1, MDN1, ME1, MED23, MEGF8, MELTF, MEN1, MEOX2, MEPE, METTL24, MEX3A, MEX3D, MFSD2B, MGA, MGAT3, MIA3, MICAL2, MICAL3, MICALL1, MIER2, MIMS1, MINDY1, MIXL1, MKI67, MLLT3, MMADHC, MMP13, MMP16, MMP8, MN1, MORC1, MPRIP, MRC2, MRE11, MRPL9, MRPS10, MRPS31, MRPS9, MSH3, MSH4, MTARC1, MTCL2, MTERF3, MTREX, MTRF1, MTSS1, MUC16, MUC4, MUS81, MVP, MXRA8, MYH6, MYH7B, MYH9, MYL1, MYLK2, MYO10, MYO15A, MYO3A, MYO5B, MYO5C, MYO9B, MYOF, MYOG, MYOM2, MYPN, MYRF, NAE1, NAV1, NAXE, NBEA, NBEAL2, NCAPD2, NCOA1, NCOA3, NCOA6, NCOR2, NDUFS1, NEB, NEBL, NEDD4L, NEFM, NEIL1, NEXMIF, NFAT5, NFATC2, NFATC4, NFKB1, NFRKB, NFU1, NIPBL, NKAPD1, NKPD1, NLGN4X, NLRC3, NLRP10, NLRP11, NLRP7, NME5, NNT, NOG, NOL12, NOMO1, NOP56, NOP9, NOTCH1, NOX1, NPC1, NPHP3, NPRL3, NR2C1, NRXN1, NT5C3B, NUDT1, NUDT10, NUDT12, NUMBL, NUP153, NUP98, NUSAP1, OASL, OBSCN, ODAD1, OGA, OGDH, OGT, OR10G4, OR10H2, OR10S1, OR14C36, OR1J1, OR1L3, OR2AG2, OR4A5, OR4D11, OR4K15, OR4K2, OR51E2, OR7E24, OR8J3, OR8K5, OR9G4, ORC2, OSBPL8, OSER1, OTOG, OTOGL, OTOP3, OVCH2, OVGP1, P3H1, P4HA3, P4HB, PABPC1L, PAPPA2, PAPSS2, PAQR8, PARP1, PARP4, PARP6, PATL1, PAWR, PAX1, PAX4, PAX6, PBRM1, PCARE, PCDH10, PCDHB15, PCGF6, PCID2, PCNT, PCSK5, PDE4A, PDE4D, PDE4DIP, PDIA6, PDP1, PDS5A, PDXDC1, PDZRN4, PEAK3, PEX1, PEX16, PEX26, PFAS, PFKL, PGF, PGM2, PGM5, PGR, PHF2, PHF20, PHF21A, PHF3, PHGR1, PHIP, PHKA2, PHLPP2, PHRF1, PIBF1, PIGB, PIGK, PIGN, PIGU, PIGZ, PITPNM1, PITX3, PKHD1L1, PLA2G4D, PLAGL2, PLCB1, PLCD3, PLCH1, PLCH2, PLCL1, PLD1, PLEKHA6, PLEKHA7, PLEKHG4, PLEKHH1, PLEKHM3, PLEKHO1, PLG, PLIN2, PLPP7, PLXNA1, PLXNA4, PLXNB3, PLXNC1, PLXND1, PMEPA1, PMPCA, PNPT1, POC5, PODXL, POLD1, POLQ, POLR1A, POLR3A, POLR3G, POM121L2, POP1, POSTN, POU1F1, POU2F1, POU2F2, POU6F2, PPFIA3, PPL, PPM1H, PPP1R26, PPP1R3A, PPP2R1A, PPP2R5B, PPP6R1, PRB3, PRDM7, PREPL, PREX2, PRICKLE4, PRKDC, PRKRIP1, PRMT2, PROC, PROSER1, PRP4K, PRPF40B, PRR19, PRR23A, PRR27, PRRC2A, PRRC2B, PRSS22, PRSS27, PRSS36, PRUNE2, PSG6, PSG8, PSME4, PTAR1, PTCHD3, PTGDS, PTGR1, PTGS1, PTMA, PTPN6, PTPRD, PTPRF, PTPRM, PTPRN2, PTPRS, PUM3, PXK, PYGO1, QKI, QTGAL, RAB11FIP1, RAB19, RAB35, RACGAP1, RAD17, RAD21, RADIL, RAF1, RAI1, RANBP10, RANBP3, RASA1, RASEF, RASGRP2, RASL11B, RASSF1, RASSF7, RBFOX2, RBFOX3, RBM15, RBM26, RBM27, RBM45, RBM6, RBMS1, RBMX, RC3H2, RCOR3, RECQL, RELN, REPS2, RERE, RESF1, RFC4, RGS20, RHOBTB1, RIC1, RIF1, RIPK1, RIPK2, RIPOR1, RIT2, RLN2, RNF128, RNF130, RNF145, RNF175, RNF212, RNF39, ROBO1, ROBO2, ROCK2, RP1L1, RPAP2, RPE65, RPF1, RPGRIP1, RPGRIP1L, RPL14, RPL22, RPS6KA6, RRAGD, RRBP1, RRM2, RRP1B, RRP8, RSL1D1, RTKN, RTL1, RUNX1T1, RYR2, SACK1B, SACK1H, SACS, SAFB2, SALL1, SAMSN1, SAP130, SASH1, SATB2, SATL1, SBF1, SCAND3, SCARF1, SCARF2, SCG3, SCLT1, SCML2, SCN3A, SCYL1, SEC13, SEC14L6, SEC31A, SEC31B, SEL1L3, SELENOI, SELPLG, SEMA6B, SEMA6C, SENP1, SENP6, SENP8, SEPSECS, SEPTIN6, SERINC5, SERPINB13, SERPINB3, SERPINB8, SERPINH1, SETD1B, SETD5, SETX, SEZ6, SFRP1, SGK2, SH3BP5L, SH3GLB2, SH3YL1, SHCBP1L, SHKBP1, SHMT1, SHROOM3, SIGLEC7, SIK3, SIM2, SIPA1L3, SKA3, SKIC3, SLAIN2, SLAMF1, SLAMF9, SLC10A4, SLC10A6, SLC12A7, SLC12A9, SLC18A1, SLC19A2, SLC20A2, SLC22A8, SLC23A2, SLC25A36, SLC26A3, SLC26A7, SLC27A2, SLC27A4, SLC2A6, SLC30A10, SLC30A9, SLC33A2, SLC34A3, SLC35F5, SLC38A7, SLC44A3, SLC44A4, SLC45A4, SLC47A1, SLC4A2, SLC61A1, SLC6A12, SLC6A15, SLC6A8, SLC9C1, SLCO2B1, SLF2, SLFN12, SLFNL1, SLITRK6, SMARCA2, SMARCAD1, SMYD4, SNX19, SNX20, SNX5, SOBP, SOCS5, SOD3, SOS2, SOX11, SOX3, SOX9, SP110, SP6, SPATA18, SPATA2, SPATA20, SPATA25, SPATA6, SPDL1, SPDYA, SPG11, SPRED1, SPTA1, SPTBN2, SRCAP, SRF, SRSF11, SSX2IP, ST3GAL1, ST8SIA6, STAB1, STAC2, STARD13, STARD5, STARD9, STAT5A, STKLD1, STOX2, STPG2, STRA6, STRBP, SUCO, SULT1B1, SUPT16H, SURF4, SUSD4, SYCP2, SYDE1, SYNE1, SYNPO, SYNPO2, SYNPO2L, SYT11, SYT15, SYTL3, TAAR2, TAF2, TAF6L, TARBP1, TASP1, TBC1D10C, TBC1D22B, TBC1D4, TBC1D9, TBC1D9B, TBCK, TBK1, TBP, TBX19, TBX6, TBXA2R, TBXAS1, TCEAL7, TCERG1, TCF15, TCF19, TCF24, TCF4, TDRD10, TDRD6, TEAD1, TEK, TENM1, TENM2, TENM4, TEX101, TEX11, TEX35, TFAM, TFCP2L1, TFEB, THADA, THAP5, THSD7A, THSD7B, TIAM1, TICAM1, TIE1, TJP1, TLK1, TLX3, TM9SF1, TMCO1, TMEM125, TMEM131, TMEM132A, TMEM145, TMEM181, TMEM185B, TMEM239, TMEM94, TMTC3, TMX4, TNF, TNIK, TNRC18, TNRC6B, TNS2, TNXB, TOPBP1, TOR3A, TOX2, TPP1, TPST2, TRAK1, TRANK1, TRAPPC8, TRH, TRIM25, TRIM37, TRIM5, TRIM51, TRIM56, TRIM64B, TRIM64C, TRIM8, TRIO, TRIP12, TRMT2A, TRMT44, TRNAU1AP, TRNT1, TRPA1, TRPM3, TRPV5, TRRAP, TSBP1, TSC1, TSC22D1, TSEN54, TSHZ3, TSPAN11, TSPYL2, TTC13, TTC29, TTC39A, TTC6, TTL, TUBB2B, TUBD1, TUBGCP5, TXNDC9, TYRO3, UACA, UBA3, UBAP2, UBC, UBE3B, UBE4A, UBR1, UBR2, UBR4, UBR5, UBTD1, UEVLD, UFL1, UGT2B28, UGT3A1, ULBP3, ULK2, UNC13C, UNC79, UPF2, URAD, USF2, USF3, USP22, USP24, USP35, USP47, USP5, USP6NL, UTP20, UTP25, UTP6, VARS1, VAX1, VCF1, VCP, VCX3A, VEZT, VGLL2, VPS13A, VPS13D, VPS35, VPS35L, VPS41, VPS50, VPS9D1, VSTM1, VWC2, WASHC4, WBP4, WDFY4, WDR17, WDR3, WDR48, WDR64, WDR90, WDTC1, WIPI2, WNK1, WNT9A, WWC3, WWP2, XIRP2, XPO6, XPOT, YEATS2, YTHDC2, ZAP70, ZBTB11, ZBTB2, ZBTB20, ZBTB39, ZBTB46, ZBTB7A, ZBTB7B, ZC2HC1B, ZC3H11A, ZC3H13, ZC3H18, ZC3H3, ZC3H4, ZDBF2, ZDHHC24, ZFC3H1, ZFHX3, ZFHX4, ZFP14, ZFP2, ZFP42, ZFYVE26, ZMIZ1, ZMPSTE24, ZMYM5, ZMYND8, ZNF141, ZNF157, ZNF174, ZNF18, ZNF217, ZNF236, ZNF257, ZNF275, ZNF276, ZNF292, ZNF34, ZNF397, ZNF407, ZNF423, ZNF430, ZNF460, ZNF469, ZNF485, ZNF512B, ZNF514, ZNF521, ZNF528, ZNF541, ZNF563, ZNF568, ZNF599, ZNF608, ZNF629, ZNF638, ZNF648, ZNF680, ZNF697, ZNF782, ZNF827, ZNF865, ZNF880, ZNRF1, ZNRF3, ZRSR2, ZSCAN10, ZSWIM3, ZZEF1, ZZZ3
Column: 13073_2021_926_MOESM4_ESM.xlsx-BoC50-gene
Caption: this can lead to marked changes in mean tumor volumes (see also Additional file **4**)  Additional file 4: Table S3. Tables of SNVs identified in primary resistant PDX models

Genes (1514): A2M, AARS2, ABCA12, ABCA13, ABCA7, ABCA8, ABCC12, ABCC4, ABCD2, ABCG2, ABCG4, ABHD17C, ABHD2, ABI3BP, ABTB3, ACAD10, ACAP1, ACAP2, ACBD3, ACCSL, ACOT7, ACSL1, ACTR5, ACVR2A, ACVR2B, ADAM33, ADAMTS17, ADAMTS20, ADAMTS5, ADAMTSL1, ADARB2, ADCY10, ADCY7, ADCYAP1R1, ADD2, ADD3, ADGB, ADGRB1, ADGRB3, ADGRD1, ADGRE3, ADGRL3, ADNP, ADNP2, AFF4, AGO1, AGO4, AGPAT2, AGRN, AGT, AHCTF1, AHDC1, AHNAK, AHNAK2, AICDA, AKAP12, AKAP13, AKAP6, AKAP9, AKR1D1, ALDH7A1, ALDOA, ALG9, ALKBH5, ALPK1, AMER1, AMER3, AMN, ANAPC2, ANGPTL3, ANGPTL4, ANK3, ANKH, ANKLE2, ANKRD13D, ANKRD23, ANKRD27, ANKRD50, ANKRD65, ANO2, ANO9, ANTXR1, ANTXR2, ANTXRL, ANXA7, AP1G2, AP1S1, AP3D1, AP5M1, APBB3, APC2, APOA4, AREL1, ARHGAP10, ARHGAP12, ARHGAP17, ARHGAP18, ARHGAP20, ARHGAP26, ARHGAP31, ARHGAP33, ARHGAP36, ARHGDIA, ARHGEF10L, ARHGEF12, ARHGEF17, ARHGEF33, ARPP21, ARRDC1, ART1, ASAP2, ASB2, ASCC3, ASH2L, ASIC4, ASMTL, ASPG, ASPM, ASTN2, ASXL2, ATAD5, ATG4C, ATL3, ATM, ATOSA, ATP10D, ATP13A3, ATP2A1, ATP2B4, ATP2C1, ATP5PF, ATP6V0A1, ATP8B2, ATP8B4, ATXN3, ATXN7L2, AUTS2, AXIN2, AXL, B3GALT5, B3GLCT, B4GALNT1, BACE2, BAG4, BAK1, BANK1, BARHL1, BARHL2, BCL11A, BCL6B, BCORL1, BDP1, BEGAIN, BEST4, BLM, BLTP1, BLTP2, BMP6, BMX, BNIP5, BOD1L1, BPNT2, BRD2, BRD4, BRD8, BRINP2, BRWD1, BSN, BSND, BTBD7, BTNL8, C10orf67, C16orf96, C2orf42, C2orf80, C2orf81, CABIN1, CABP4, CACNA1A, CACNA1C, CACNA1H, CACNA2D2, CACNA2D3, CADM4, CAMSAP1, CAPN1, CAPN3, CARD10, CARD11, CARMIL2, CASKIN1, CASKIN2, CASP3, CASS4, CATSPERT, CAVIN4, CBARP, CBLC, CCDC120, CCDC158, CCDC169-SOHLH2, CCDC178, CCDC181, CCDC42, CCDC43, CCDC57, CCDC73, CCDC88B, CCDC9, CCKBR, CCNK, CCNY, CCRL2, CD101, CD4, CD58, CD93, CDC14A, CDC23, CDC27, CDC42EP4, CDH22, CDH24, CDH4, CDHR2, CDK17, CDKN2B, CDO1, CDYL2, CEL, CEP170, CEP290, CEP76, CEP85L, CERS3, CES5A, CFAP100, CFAP263, CFAP36, CFAP43, CFAP96, CFH, CHCHD3, CHD3, CHD4, CHD6, CHD7, CHI3L1, CHN1, CHORDC1, CHRM3, CHRM4, CHST2, CHST7, CHUK, CIDEC, CIMIP6, CITED2, CLASP2, CLCA2, CLCC1, CLCN3, CLCNKB, CLDND2, CLIP1, CLOCK, CLTC, CMIP, CNEP1R1, CNOT12, CNPY3, CNTN4, CNTN5, COA6, COBLL1, COL18A1, COL24A1, COL25A1, COL27A1, COL3A1, COL4A6, COL6A1, COL6A2, COPS9, COQ2, COQ8B, CORO1B, CPA4, CPEB1, CPVL, CPXM2, CRACDL, CRACR2A, CRAMP1, CREB3L3, CRHR1, CRHR2, CRMP1, CRX, CRYAA, CRYM, CSK, CSMD1, CSNK1A1, CTAGE1, CTBP1, CTC1, CTDP1, CTIF, CTU1, CUX2, CWC22, CWF19L2, CX3CL1, CYB5R2, CYB5R4, CYFIP1, CYP1B1, CYP21A2, CYP24A1, CYP27B1, CYP2C8, CYP2C9, CYP39A1, CYP3A4, CYP4Z1, CYSLTR1, CYTH3, DACH1, DACT2, DCAF17, DCUN1D4, DDHD1, DDX27, DDX31, DDX60L, DEF6, DENND1A, DGAT2L6, DGKI, DHRS7C, DHX15, DHX16, DHX29, DHX37, DISP3, DLC1, DLG2, DLGAP4, DMRT1, DMRTA1, DMRTA2, DNAAF3, DNAAF8, DNAH1, DNAH11, DNAH2, DNAH7, DNAH8, DNAI1, DNAI4, DNAI7, DNAJC6, DNHD1, DNMT3B, DOCK3, DOCK8, DOK3, DOP1A, DOP1B, DPEP1, DPF3, DPP4, DPPA4, DPYSL3, DRAP1, DRD4, DRG1, DSC1, DST, DTNA, DTX4, DYNC2H1, DYNLT2, DYRK1B, E2F4, ECM2, ECT2L, EDN2, EEF1A1, EFCAB6, EFEMP1, EFNB1, EFNB3, EGLN2, EIF3B, EIF3J, EIF4B, EIF4G3, ELAPOR1, ELF5, ELFN1, ELMO1, ELOB, ELP1, EMILIN1, EOMES, EP400, EPDR1, EPHA10, EPHA2, ERAS, ERCC6L, ERFE, ERVMER34-1, ESPL1, ESPN, ESRP1, EVC2, EVI5L, EXD2, EXOC2, EXOSC10, EXOSC9, EYS, FADS6, FAIM2, FAM120C, FAM151A, FAM171B, FAM181B, FAM186A, FAM20A, FAM220A, FAM3A, FAM78A, FANCE, FASN, FASTK, FAT4, FBN1, FBN3, FBRSL1, FBXL3, FBXL4, FBXL6, FBXL7, FBXW10, FBXW8, FBXW9, FCER2, FERD3L, FEZF2, FGD1, FGD2, FGF14, FGF21, FHDC1, FHOD3, FKRP, FLNA, FLT4, FMNL3, FNDC3A, FNIP1, FOXG1, FOXI1, FOXP2, FRMD4B, FRMPD3, FRMPD4, FRY, FRYL, FSD2, FSIP2, FXYD3, FYCO1, FZD10, FZD2, FZD8, GAB2, GAB3, GAB4, GABRG2, GAK, GALNT7, GALNT9, GAPVD1, GAREM1, GARIN5B, GART, GAS1, GAS6, GATA1, GATD3, GBP5, GBX2, GCC1, GDF6, GDF7, GFI1, GID4, GIGYF1, GK, GLCCI1, GLI3, GLIPR1L2, GMEB1, GMIP, GNAT1, GNE, GNL1, GNPTAB, GOLGA4, GOLGB1, GP1BA, GP6, GPATCH8, GPC2, GPR153, GPR180, GPR26, GPRASP1, GPRIN1, GPSM3, GRAMD1A, GRAMD2A, GRHL3, GRIA1, GRIA2, GRIA4, GRIK2, GRIK3, GRIN2A, GRIN2D, GRIN3A, GRIPAP1, GRK1, GRK5, GRM1, GRM2, GRM6, GRPEL1, GSKIP, GSPT2, GSR, GTF3C1, GTF3C4, GTPBP3, GTPBP6, GUCA1B, GUCY2D, GZMH, H1-6, H2AC20, H3-3B, HACD1, HACE1, HADHB, HAGHL, HAL, HAPLN3, HBEGF, HCN1, HCRT, HDAC2, HDAC6, HDHD2, HECTD1, HELB, HERC3, HEXD, HGF, HIP1R, HIVEP2, HK3, HLA-B, HLA-C, HMCN2, HNF1A, HNRNPL, HOXB3, HPS3, HRC, HRG, HROB, HSD11B2, HSF1, HSPA2, HSPA8, HSPB8, HSPG2, HTN1, HTR4, HUWE1, ICA1, ICAM5, ICE2, ICOSLG, IDS, IFI35, IFNA10, IFNA4, IFT122, IFT80, IGDCC4, IGF1R, IGFN1, IGHMBP2, IGSF1, IGSF22, IGSF9, IGSF9B, IL12RB1, IL17RE, ILF2, INO80, INO80E, INPP4B, INPP5J, INPPL1, INTS1, INTS10, INTS3, INTS4, IP6K1, IPO11, IQSEC2, IREB2, IRS1, IRS4, ITGA10, ITGA3, ITGA5, ITGAD, ITGAL, ITGB4, JADE1, JAG2, JAKMIP1, JAKMIP3, JHY, JKAMP, JMJD1C, JUP, KANK2, KANK3, KATNIP, KBTBD13, KCNA10, KCNA7, KCND1, KCND2, KCNH4, KCNH6, KCNMA1, KCNN3, KCNQ1, KCNS1, KCTD1, KIAA0408, KIAA0930, KIAA1586, KIF18A, KIF20A, KIF21A, KIF21B, KIF24, KIF26A, KIF26B, KIF2A, KIF6, KLB, KLF1, KLHDC4, KLHDC7B, KLHL34, KLLN, KMT2A, KMT2B, KMT2C, KRR1, KRT14, KRT36, KRT4, KRTAP24-1, KRTAP4-8, KRTAP5-7, L3MBTL1, LACTB, LAMA1, LAMA5, LAMP3, LAP3, LARP7, LDLR, LDLRAD2, LDLRAP1, LGR6, LHFPL4, LHX5, LIG1, LIG3, LIMCH1, LIMK2, LIPN, LMAN1, LMBR1L, LMNB2, LMNTD2, LMO7, LONRF2, LONRF3, LOX, LPA, LPAR2, LPAR3, LPO, LRBA, LRFN4, LRIG3, LRP1, LRP1B, LRP2, LRP5, LRPPRC, LRRC2, LRRC37B, LRRC8B, LRRC8E, LRRCC1, LRRK2, LRRN1, LRTM3, LSM14A, LTBP2, LY6H, LYAR, LZTS1, MACF1, MADD, MAGEB1, MAGEB2, MAGEC3, MAGEL2, MAGIX, MAGT1, MALRD1, MAP3K11, MAP3K15, MAP3K21, MAP7D2, MAP7D3, MAPK8IP1, MAPKAPK5, MAPT, MARCHF11, MARCHF6, MARK4, MASTL, MATCAP1, MBD2, MBD4, MBD5, MBIP, MBOAT7, MC5R, MCHR2, MCM5, MCM7, MCMDC2, MCOLN3, MCPH1, MDGA1, MDN1, ME3, MEDAG, MEGF8, MELTF, MEN1, MEOX2, MEPE, METTL24, MEX3A, MEX3D, MFSD2B, MGA, MGAT3, MIA3, MICAL2, MICAL3, MICALL1, MID2, MINDY1, MIXL1, MKI67, MLLT3, MMADHC, MN1, MORC1, MPRIP, MRC2, MROH8, MRPS10, MRPS2, MRPS28, MRPS31, MRPS9, MSH3, MSH4, MTARC1, MTCL2, MTERF3, MTMR3, MTRF1, MTSS1, MUC16, MUC4, MUS81, MVB12A, MVP, MXRA8, MYH4, MYH6, MYH7B, MYH9, MYLK2, MYO15A, MYO3A, MYO5B, MYO5C, MYO9B, MYOCD, MYOF, MYOG, MYPN, MYRF, NAE1, NAV1, NAXE, NBEA, NBEAL2, NCAPD2, NCOA1, NCOA3, NEBL, NEDD4L, NEFM, NEIL1, NEXMIF, NFAT5, NFATC2, NFATC4, NFKB1, NFRKB, NFU1, NIPBL, NKAPD1, NKPD1, NLGN4X, NLRP10, NLRP11, NLRP7, NNT, NOG, NOL12, NOMO1, NOP14, NOP56, NOP9, NOTCH1, NOX1, NPEPPS, NPHP3, NPRL3, NR1D1, NR2F6, NRXN1, NT5C3B, NUDT10, NUDT12, NUMBL, NUSAP1, OASL, OBI1, OBSCN, OCIAD1, ODAD1, OGA, OGDH, OGN, OGT, OPA1, OR10G4, OR10H2, OR10S1, OR14C36, OR1J1, OR1L3, OR2AG2, OR4A5, OR4D11, OR4K15, OR4K2, OR51E2, OR52E6, OR6C70, OR7E24, OR8J3, OR8K5, OR9G4, OSER1, OTOG, OTOGL, OTOP3, OXCT2, P3H1, P4HB, PA2G4, PABPC1L, PALM2AKAP2, PAPPA2, PAQR8, PARP1, PARP4, PARP6, PATL1, PAWR, PAX1, PAX6, PCARE, PCDH10, PCDHA13, PCDHA2, PCDHB15, PCDHGA7, PCDHGC3, PCGF6, PCID2, PCNT, PCSK1, PCSK5, PDE4A, PDE4D, PDE4DIP, PDP1, PDXDC1, PDZRN4, PEAK3, PEG3, PENK, PEX1, PEX16, PEX26, PFAS, PFKL, PGAM2, PGF, PGM2, PGM5, PGR, PHF2, PHF20, PHF3, PHGR1, PHIP, PHKA2, PHLPP2, PIGB, PIGK, PIGU, PIGZ, PITPNM1, PITRM1, PITX3, PKHD1L1, PLA2G4D, PLA2G4E, PLAGL2, PLCB1, PLCD3, PLCH1, PLCH2, PLCL1, PLD1, PLEKHA6, PLEKHA7, PLEKHG4, PLEKHH1, PLEKHM2, PLEKHM3, PLEKHO1, PLG, PLIN2, PLPP7, PLXNA1, PLXNA4, PLXNB3, PLXNC1, PLXND1, PMEPA1, PMPCA, POC5, PODN, POLD1, POLQ, POLR1A, POLR3A, POLR3G, POM121L2, POP1, POSTN, POU1F1, POU2F1, POU2F2, POU6F2, PPFIA3, PPL, PPM1H, PPP1R14B, PPP1R26, PPP1R3A, PPP2R1A, PPP2R5B, PPP6R1, PRC1, PRDM7, PREPL, PREX2, PRICKLE4, PRKDC, PRKRIP1, PRL, PRMT2, PROC, PROSER2, PRP4K, PRPF40B, PRR19, PRR23A, PRR27, PRRC2A, PRRC2B, PRRG1, PRSS22, PRSS27, PRSS36, PRUNE2, PSG6, PSG8, PSME4, PTGDS, PTGS1, PTMA, PTPN6, PTPRD, PTPRF, PTPRM, PTPRN2, PTPRS, PUM3, PVR, PXK, QKI, QTGAL, RAB11FIP1, RAB19, RAB35, RADIL, RAF1, RANBP3, RASA1, RASEF, RASGRP2, RASL11B, RASSF1, RASSF7, RBFOX2, RBFOX3, RBM15, RBM27, RBM45, RBM6, RC3H2, RCOR3, RECQL, REPS2, RERE, RESF1, RFC4, RGS20, RHOBTB1, RIC1, RIF1, RIPK1, RIPOR1, RLN2, RNF130, RNF145, RNF175, RNF212, RNF39, RNF43, ROBO1, ROBO2, ROCK2, RP1L1, RPAP2, RPE65, RPGRIP1L, RPL14, RPL22, RPS6KA6, RRAGD, RRBP1, RRM2, RRP8, RSL1D1, RTKN, RTL1, RUNDC3B, RUNX1T1, RYR2, S100A3, SACK1B, SACK1H, SACS, SAFB2, SALL1, SAMSN1, SAP130, SASH1, SATB2, SATL1, SBF1, SCAND3, SCARF1, SCARF2, SCG3, SCLT1, SCML2, SCN3A, SCRT2, SCYL1, SEC13, SEC14L6, SEC31A, SEC31B, SEL1L3, SELENOI, SELPLG, SEMA6A, SEMA6B, SEMA6C, SENP1, SENP6, SENP8, SEPTIN6, SERPINA11, SERPINB13, SERPINB3, SERPINB8, SERPINH1, SESN3, SETD1B, SETD5, SEZ6, SFRP1, SH3BP5L, SH3GLB2, SH3YL1, SHCBP1L, SHKBP1, SHMT1, SHROOM3, SIGLEC7, SIK3, SIM2, SIPA1L3, SIX5, SKAP1, SLA, SLAIN2, SLAMF1, SLAMF9, SLC10A4, SLC10A6, SLC12A7, SLC12A9, SLC18A1, SLC19A2, SLC20A2, SLC22A8, SLC23A2, SLC25A34, SLC26A1, SLC26A3, SLC26A7, SLC27A2, SLC27A4, SLC2A6, SLC30A10, SLC30A9, SLC33A2, SLC34A3, SLC35F5, SLC38A6, SLC38A7, SLC44A3, SLC44A4, SLC45A4, SLC47A1, SLC4A2, SLC61A1, SLC6A12, SLC6A15, SLC6A8, SLC71A1, SLCO1B3, SLCO2B1, SLF2, SLFN12, SLFNL1, SLITRK6, SMARCAD1, SMYD4, SNX19, SNX20, SNX27, SNX5, SOBP, SOD3, SOS2, SOX11, SOX3, SOX9, SP110, SP6, SPATA18, SPATA2, SPATA20, SPATA25, SPATA6, SPDL1, SPDYA, SPEG, SPG11, SPRED1, SPTA1, SPTBN2, SQOR, SRCAP, SRF, SRSF11, SSX2IP, ST3GAL1, ST8SIA6, STAB1, STARD13, STARD5, STARD9, STAT5A, STKLD1, STOX2, STPG2, STRA6, STRBP, SUCO, SULT1B1, SUPT16H, SUSD4, SYCE1, SYCP2, SYDE1, SYNE1, SYNE2, SYNPO, SYNPO2, SYNPO2L, SYT11, SYT15, SYT5, SYTL3, TAAR2, TAF1L, TAF2, TAF6L, TAGAP, TBC1D10C, TBC1D22B, TBC1D4, TBC1D9, TBC1D9B, TBCK, TBK1, TBX2, TBX6, TBXA2R, TBXAS1, TCEAL7, TCF15, TCF19, TCF24, TCF4, TDRD10, TDRD6, TEAD1, TEK, TEKTIP1, TENM2, TENM4, TEX101, TEX35, TFCP2L1, TFEB, THAP11, THAP5, THSD7A, THSD7B, TIAM1, TICAM1, TIE1, TLX3, TM6SF2, TM9SF1, TMBIM1, TMEM125, TMEM131, TMEM132A, TMEM181, TMEM185B, TMEM200C, TMEM239, TMEM94, TMTC3, TMX4, TNF, TNRC18, TNRC6B, TNS2, TOP1, TOPBP1, TOR3A, TOX2, TP53TG5, TPST2, TRAK1, TRANK1, TRAPPC8, TRH, TRIM25, TRIM46, TRIM5, TRIM51, TRIM56, TRIM6-TRIM34, TRIM64B, TRIM64C, TRIM8, TRIO, TRIP12, TRMT2A, TRMT44, TRNAU1AP, TRNT1, TRPM3, TRPV5, TRRAP, TSBP1, TSC22D1, TSEN54, TSHZ3, TSPAN11, TSPYL2, TTC13, TTC17, TTC39A, TTC6, TTL, TTN, TUBB2B, TUBGCP5, TXNDC5, TYRO3, UACA, UBAP2, UBC, UBOX5, UBR1, UBR4, UBR5, UBTD1, UBTF, UFL1, UGT2B11, UGT2B28, UGT3A1, UNC13C, UNC79, UPF2, URAD, URGCP, USF2, USP22, USP24, USP35, USP47, USP5, UTP20, UTP25, VARS1, VCAN, VCF1, VCP, VCX3A, VEGFC, VEZT, VGLL2, VIPR1, VPS13A, VPS41, VPS9D1, VWC2, WASHC4, WDFY4, WDR17, WDR3, WDR48, WDR64, WDR90, WDTC1, WIPI2, WNK1, WNT9A, WWC3, WWP2, XIRP2, XPO6, XPOT, YEATS2, ZAP70, ZBTB2, ZBTB20, ZBTB39, ZBTB46, ZBTB7A, ZBTB7B, ZC2HC1B, ZC3H11A, ZC3H13, ZC3H18, ZC3H3, ZC3H4, ZDBF2, ZDHHC24, ZDHHC4, ZFHX2, ZFHX3, ZFHX4, ZFP14, ZFP2, ZFP42, ZFYVE26, ZMIZ1, ZMPSTE24, ZMYM6, ZMYND8, ZNF141, ZNF157, ZNF174, ZNF217, ZNF236, ZNF257, ZNF275, ZNF276, ZNF292, ZNF34, ZNF397, ZNF407, ZNF423, ZNF430, ZNF460, ZNF469, ZNF485, ZNF512B, ZNF521, ZNF528, ZNF541, ZNF563, ZNF57, ZNF578, ZNF599, ZNF608, ZNF629, ZNF638, ZNF648, ZNF680, ZNF697, ZNF749, ZNF750, ZNF776, ZNF782, ZNF814, ZNF827, ZNF829, ZNF865, ZNF880, ZNRF1, ZNRF3, ZP2, ZRSR2, ZSCAN10, ZSWIM3, ZZEF1
Column: 13073_2021_926_MOESM4_ESM.xlsx-BoC50-CGI_gene
Caption: this can lead to marked changes in mean tumor volumes (see also Additional file **4**)  Additional file 4: Table S3. Tables of SNVs identified in primary resistant PDX models

Genes (228): ABCA1, ABCA13, ACAP3, ACOT8, ADGRG7, ADRA1B, AGO2, AGRN, ALG12, ANKRD62, AR, ARFGAP1, ARHGAP22, ARHGEF28, ASPSCR1, ASZ1, ATAD3B, ATN1, ATXN1, ATXN2L, ATXN3, BNIP3, BSN, C19orf25, CACNA1G, CACUL1, CCDC69, CCNL1, CCT5, CCT8, CD55, CDC42BPA, CDH11, CELA3B, CELSR2, CEP164, CERT1, CFAP54, CLBA1, CLIP2, CLN3, COL18A1, CPEB2, CPTP, CRYAA, CRYBG2, CSAG1, CSMD3, CTDSPL, CTNNAL1, CUL7, CXCL5, CYLD, DAB1, DCAF6, DCBLD2, DCPH1, DCTN1, DENND3, DGLUCY, DHX57, DLGAP2, DNAH11, DNHD1, DOCK9, DZIP3, EARS2, EBF1, ECRG4, EEFSEC, EFTUD2, EP400, EPHA3, ERCC2, ESR2, ESYT3, EXOC4, EYA1, FAM117B, FAM186A, FAM194C, FBXL5, FOXF2, FRMD1, FRMD4A, FTMT, GABRB3, GALNT9, GDF9, GFUS, GNAS, GNAT1, GOLGA6L2, GPR149, GPR27, GRM7, GSDMC, HSPA9, HYDIN, IBTK, IL6ST, INTS11, IPO13, KCNK5, KCNN3, KIAA0040, KIF2B, KIRREL1, KIT, KLC2, KLHL35, KMT2A, KRT4, KRTAP4-3, KRTAP5-7, LACTBL1, LAIR1, LAMA3, LAMA4, LDLR, LIN7C, LNP1, LONP1, LOXL2, LRRC15, LRRC23, MFN1, MKRN3, MMP16, MROH2A, MSI2, MSL1, MTF1, MTRR, MUC16, MUC17, MYO15A, MYO1A, MYT1L, NAPB, NAV2, NCKAP5L, NEK3, NIN, NKX2-4, NMRK2, NOVA2, NPIPB7, NRG1, NUGGC, NUTM1, OBSL1, OR1I1, OR2A5, OR5AC2, OVCH2, OVGP1, P3H4, PAPPA2, PCDHB1, PCDHB14, PCDHB5, PCNX4, PCSK5, PCYT2, PFN2, PHACTR4, PKDREJ, PMPCB, POM121C, POTEF, PPIG, PPP1R10, PRDM9, PRKCZ, PROCA1, PRSS12, PTPRA, PTPRS, PZP, RASIP1, RASSF2, RCC2, RGS22, RNASE10, ROBO1, RPL11, RPL34, RUBCN, RUSC2, RXYLT1, SETD1B, SGCZ, SHH, SIPA1L2, SIRT6, SLC23A2, SLC26A7, SLC2A7, SLC49A3, SLC4A1, SLC4A9, SLC7A9, SMC1B, SORCS3, SPTBN5, STEEP1, TLR1, TMEM132D, TMEM187, TNR, TP53, TRIP12, TRNAU1AP, TSC1, TTC9, UBE4A, UGT3A2, URB1, USP54, VLDLR, WDR27, WDR41, ZFAND4, ZNF317, ZNF577, ZNF628, ZNF66
Column: 13073_2021_926_MOESM4_ESM.xlsx-BoC139-gene
Caption: this can lead to marked changes in mean tumor volumes (see also Additional file **4**)  Additional file 4: Table S3. Tables of SNVs identified in primary resistant PDX models

Genes (245): ABCA1, ABCA13, ACAP3, ACOT8, ADGRG7, ADRA1B, AGO2, AGRN, ALG12, ANKRD62, APC, ARFGAP1, ARHGAP22, ARHGEF17, ARHGEF28, ASPSCR1, ASZ1, ATAD3B, ATN1, ATXN1, ATXN2L, ATXN3, BAHCC1, BBOX1, BMP8B, BNIP3, BSN, C19orf25, CACUL1, CCDC69, CCNL1, CCT5, CCT8, CD55, CDC42BPA, CDH11, CELA3B, CELSR2, CEP164, CERT1, CFAP54, CIPC, CLBA1, CLIP2, CLN3, COL18A1, CPEB2, CPTP, CRYAA, CRYBG2, CSAG1, CSMD3, CTDSPL, CTNNAL1, CUL7, CXCL5, CYLD, DAB1, DCAF6, DCBLD2, DCPH1, DCTN1, DENND3, DGLUCY, DHX57, DLGAP2, DNAH11, DNHD1, DOCK9, DZIP3, EARS2, EBF1, ECRG4, EEFSEC, EFTUD2, EP400, EPHA3, ERCC2, ERCC4, ESR2, ESYT3, EXOC4, EYA1, FAM117B, FAM186A, FAM194C, FBXL5, FOXF2, FRMD1, FRMD4A, FTMT, GABRB3, GALNT9, GAS6, GDF9, GFUS, GNAT1, GOLGA6L2, GPR149, GPR27, GRM7, GSDMC, HDAC2, HSPA9, IBTK, IL6ST, INTS11, IPO13, ITGB4, KCNK5, KCNN3, KIAA0040, KIF2B, KIRREL1, KIT, KLC2, KLHL35, KMT2A, KRT4, KRTAP4-3, KRTAP5-7, LACTBL1, LAIR1, LAMA3, LAMA4, LDLR, LHCGR, LIN7C, LNP1, LONP1, LOXL2, LRIG1, LRRC15, LRRC23, MAZ, MFN1, MKRN3, MROH2A, MROH8, MSI2, MSL1, MTF1, MTRR, MUC16, MUC17, MYO15A, MYO1A, MYT1L, NAPB, NCKAP5L, NDST2, NEK3, NIN, NKX2-4, NMRK2, NOVA2, NPIPB7, NRG1, NUGGC, NUTM1, OBSL1, OR1I1, OR2A5, OR5AC2, P3H4, PAPPA2, PAQR9, PCDHB1, PCDHB14, PCDHB5, PCDHGA2, PCNX4, PCSK5, PCYT2, PFN2, PKDREJ, PMPCB, POM121C, POTEF, PPIG, PPP1R10, PRDM9, PRKCZ, PROCA1, PRR33, PRSS12, PSMD2, PTPRA, PTPRS, PZP, RASIP1, RASSF2, RCC2, RGS22, RNASE10, ROBO1, RPL11, RPL34, RTL10, RUBCN, RUSC2, RXYLT1, SETD1B, SGCZ, SHH, SIPA1L2, SIRT6, SLC23A2, SLC26A7, SLC2A7, SLC4A1, SLC4A9, SLC7A9, SMAD1, SMC1B, SORCS3, SPTBN5, STEEP1, TG, TLR1, TMEM132D, TMEM187, TMPRSS11A, TNR, TP53, TRIP12, TRNAU1AP, TSC1, TTC9, TTN, UBE4A, UGT3A2, URB1, USP17L2, USP54, VLDLR, VTI1B, WDR41, ZFAND4, ZFPM2, ZNF317, ZNF550, ZNF577, ZNF628, ZNF750
Column: 13073_2021_926_MOESM4_ESM.xlsx-BoC139-CGI_gene
Caption: this can lead to marked changes in mean tumor volumes (see also Additional file **4**)  Additional file 4: Table S3. Tables of SNVs identified in primary resistant PDX models

Paper: PMC8283888 (part 12 of 14)
